Paper: PMC5499117
Gene lists read by software from the paper's tables and supplementary files (Rummagene). Names were converted to human gene symbols, whatever the organism studied; row order is not kept.

Column: 2065FileS4.docx-0-Primer_region
Caption: Click here for additional data file
Genes (11): ACTB, POU5F1, CDX2, HDAC9, MT-CYB, DNMT1, NANOG, SOX2, POLG, MT-ND2, TFAM

Column: 2065FileS4.docx-2-Gene_Symbol
Caption: Click here for additional data file
Genes (6): NGFR, FREM1, CLDN8, KANK2, TMEM38A, RASSF5

Column: 2065FileS4.docx-3-Gene_Symbol
Caption: Click here for additional data file
Genes (9): UPP1, NID1, CD74, PGAP6, REV3L, ADAM19, ACVRL1, NGFR, KANK2

Column: 2065FileS4.docx-4-Gene_Symbol
Caption: Click here for additional data file
Genes (11): PTGR3, REV3L, USP3, FKBP9, DCXR, FDPS, MNMIP1, CA4, TMEM38A, HERC3, CLDN8

Column: 2065FileS4.docx-5-Gene_Symbol
Caption: Click here for additional data file
Genes (34): CLDN10, ADCY1, INO80E, CD74, SCIN, NGFR, APOA1, LDHB, PTGES, SHISA2, TRAM2, ZMAT5, NANOG, UPP1, CA4, SLC10A1, P2RY2, ENPP3, ENTPD1, KRT19, NID1, DNASE1L3, CHN2, CITED2, FMR1NB, ADAM19, SLC6A6, MAEL, GLDC, REV3L, EXOC6B, RNASE1, MUC1, TPI1

Column: 2065FileS4.docx-7-Gene_Symbol
Caption: Click here for additional data file
Genes (63): ZNF800, ADCY1, RAP2C, CLDN8, NDRG1, PRPH, SLC9A3, TGFBI, ETNPPL, USP3, CLDN3, SNX2, LRRC59, TRIM32, ENPP3, LRRC3, DYRK3, POGLUT2, PTK7, MDM2, KLK6, SEC11C, ESRP2, SLC11A2, SLC16A7, COTL1, FMR1NB, DNASE1L3, CA4, JAKMIP2, MESD, ATP8A1, HERC3, CLDN10, INO80E, HRH1, MPV17L2, FKBP9, ADAM19, LIMCH1, TCAF2, SMAD1, ACY1, APOA1, ADRB2, STXBP1, PTGR3, FUT8, ZBTB48, SPARC, CAPN6, GRM1, EXOC6B, REV3L, TIMP2, SLC34A2, CDKL1, P2RY2, FLNC, SHISA2, ENTPD1, PLA2R1, ABHD1

Column: 2065FileS2.xls-Sheet0-File_S2_Predicted_upstream_regulators_from_the_comparison_of_SCNT_blastocysts_derived_from_depleted_cells_and_non-depleted_cells_in_the_presence_of_TSA
Caption: Click here for additional data file
Genes (188): APOC3, APOA2, TCF3, FBXO32, TFCP2L1, BCOR, ERBB4, SLC6A3, SALL4, IFNG, TBX3, SMAD3, GZMB, CD38, RNF2, SUMO1, FGFR2, XRCC6, NFAT5, RGS1, LIN28B, LCAT, HBEGF, NOX5, AZGP1, EGF, CTR9, MAPK8, AR, MAD2L2, PLA2G2F, LIPC, SMAD4, TGM2, KRT8, EN1, ZEB2, AP2M1, SP1, H2AZ1, PTEN, CLDN6, BTNL2, SGMS2, ERBB3, ELF1, RAD23B, APP, MAP4K4, EN2, NRIP1, SOX2, BHLHA15, MAT1A, EGR1, RNF4, MET, GNL3, TGFB1I1, DMD, DYRK1A, NOTCH1, RELA, ROR1, KLF4, PPARG, SART1, WNT3A, ZC3H14, RARB, NR1H4, TBXT, SATB2, ARNT, NPC2, S100P, SLC6A2, HGF, IL6, ZFHX3, LGALS3, IL13, HHEX, ESR1, CETP, WWTR1, IL5, NHERF1, IGF1R, MMP1, RHO, ACKR1, ZEB1, TP63, TNFRSF11A, PMP22, S100A9, EIF4A1, ESRRA, AGR2, TP73, WNT11, ERBB2, COCH, NUPR1, FOXA2, SCARB1, IL1B, ZNF281, HSD11B1, DCAF1, EXT1, SOX10, NR0B2, KDM4B, SNCA, ACVR1B, THOC5, IL15, TNF, TET1, CDC73, GATA6, LIPE, HRG, NAP1L1, PLN, ZBED6, TNFAIP2, SLC18A2, TP53, MARCHF7, BMP4, PARP9, HTT, S100A8, COMMD1, IGHMBP2, PLTP, ZIC3, ACVR1C, RNF31, FAM3B, RFX5, HMGN1, JUN, ESRRB, PTTG1, NKX2-1, DOT1L, FAAH, RARG, FECH, SYVN1, SLC9A3, EHMT1, ABCB4, FOXD3, PLK4, RXRG, RPS19, ASF1A, COL6A1, CLTC, PRPF19, HOXC8, SNAI2, GDF2, DAND5, NEK6, DIRAS3, SOX4, PLK2, MAPK14, CEBPB, TCF7L1, IKZF1, MITF, EIF4G2, PPARD, PTGDR2, MAL, DNMT3A, HIF1A, WNT1, HNF1B, CCKBR, PRKAG3

Column: 2065.nxml--Gene_Symbol
Caption: 7 shows the number of overlapping DEGs in SCNT embryos, which are documented in **Table 3**  Common DEGs among the five comparisonsNondepleted cell vs. depleted cell+TSADepleted cell vs. nondepleted cellDepleted cell+TSA vs. nondepleted cell+TSANondepleted cell+TSA vs. depleted cellDepleted cell+TSA vs. depleted cellNondepleted cell vs. depleted cell+TSADepleted cell+TSA vs. non-depleted cell+TSANondepleted cell vs. depleted cell+TSADepleted cell+TSA vs. nondepleted cell+TSANondepleted cell+TSA vs. depleted cellDepleted cell vs. nondepleted cellDepleted cell+TSA vs. nondepleted cell+TSANondepleted cell+TSA vs. depleted cellDepleted cell+TSA vs. depleted cellDepleted cell vs. nondepleted cellNondepleted cell+TSA vs. depleted cellNondepleted cell vs. depleted cell+TSADepleted cell vs. nondepleted cellDepleted cell+TSA vs. depleted cellDepleted cell vs. nondepleted cellDepleted cell+TSA vs. depleted cellNondepleted cell vs. depleted cell+TSANondepleted cell vs. depleted cell+TSADepleted cell+TSA vs. nondepleted cell+TSANID1UPP1Depleted cell vs. nondepleted cellNondepleted cell+TSA vs. depleted cellFKBP9HERC3USP3ZADH2Depleted cell+TSA vs. nondepleted cell+TSANondepleted cell+TSA vs. depleted cellAPOA1CLDN10DNASE1L3ENPP3ENTPD1EXOC6BFMR1NBINO80E
Genes (9): FMR1NB, EXOC6B, TGFBI, CA4, KLK6, ADCY1, RAP2C, REV3L, DNASE1L3

Column: 2065.nxml--Comparison
Genes (14): PTGR3, FKBP9, EXOC6B, HERC3, DNASE1L3, ENPP3, FMR1NB, ENTPD1, USP3, APOA1, CLDN10, NID1, UPP1, INO80E
